Paper: PMC5124337
Gene lists read by software from the paper's tables and supplementary files (Rummagene). Names were converted to human gene symbols, whatever the organism studied; row order is not kept.

Column: JRI-17-192.nxml--Antibody
Caption: the six clock protein primary antibodies (AbCam, UK) using optimized dilutions as shown in **table 1**  Primary clock related optimized antibody dilutions and incubation timesCLOCKBMAL1CRY1CRY2PER1PER2SIRT1
Genes (7): CLOCK, CRY1, PER1, BMAL1, SIRT1, CRY2, PER2
